Paper: PMC7987941
Gene lists read by software from the paper's tables and supplementary files (Rummagene). Names were converted to human gene symbols, whatever the organism studied; row order is not kept.

Column: fgene-12-630109.nxml--Unnamed_0
Caption: for T1D and T2D; (2) their neighboring interacting partners; and (3) their associated pathways. **Table 1**  Islet eQTL SNPs in LD with disease-associated SNPs for the 9 shared genes within the “T1D-T2D islet eQTL interaction network.”Gene nameHEMK1GSDMBERAP1PPIP5K2TMEM69DNLZSDCCAG3CARD9PLEKHA1
Genes (9): CARD9 DNLZ ENTR1 ERAP1 GSDMB HEMK1 PLEKHA1 PPIP5K2 TMEM69
